Paper: PMC7720026
Gene lists read by software from the paper's tables and supplementary files (Rummagene). Names were converted to human gene symbols, whatever the organism studied; row order is not kept.

Column: main.nxml--Gene_symbol
Caption: line-specific TAS profiles were able to identify a number of well-established TNBC driver genes (**Table 2**)  Established drivers of TNBC cell lines and their TAS values calculated using cell viability and toxicity assays. Boldfacing indicates significant TAS values based on the permutation testingAKT1AKT2CDK7XIAPBIRC2BRAFNTRK3FGFR2MAP2K1MAP2K2
Genes (10): AKT1, AKT2, BIRC2, BRAF, CDK7, FGFR2, MAP2K1, MAP2K2, NTRK3, XIAP
